Paper: PMC3800253
Source: Rummagene, which extracts columns of genes from supplementary tables. Genes are given as human symbols even where the study used another organism, and not in the table's order.

Column: v1.xml-Table_3-Antigen_Name
Genes (14): CD4, CD19, FCGR1A, LY75, CD83, PTPRC, CD68, CD14, MRC1, CD8A, CD209, CSF1R, FCGR3B, CLEC10A
